Paper: PMC4046670
Gene lists read by software from the paper's tables and supplementary files (Rummagene). Names were converted to human gene symbols, whatever the organism studied; row order is not kept.

Column: 12864_2013_5513_MOESM2_ESM.xls-Table_S4-Gene_symbol
Caption: strategies to score and rank the candidate genes in 17 reported mouse QTLs (Table **2**)  Additional file 2: Annotations of all top ranked genes. Table S4. summarizs top-ranked genes by at least one method (deHKDR, RWR, and sHKDR). The following four types of supporting evidence for the functional role in influenza resistance were collected for each gene: genetic association, QTL, RNAi and gene expression studies. Immune related functional evidence from the annotations of RefSeq and UniProt databases or from literature is also noted. Table S5. summarizes the QTL studies, RNAi screenings, and gene expression analyses that were used to find supporing evidence. The methods used for candidate gene identification, the number of suggested candidates and corresponding reference for each study are shown. (XLS 102 KB)
Genes (256): CENPM, IFI35, PRAM1, MYMK, CFAP97D1, SUCLG1, FOLH1, TRIM10, ARL4D, ALK, TOR1B, PSMB8, ITGA2B, ABCG2, NFE2L3, TLL2, SLC34A3, OR51E2, COL9A1, MYC, TAP1, HBG2, GCG, ABCC2, C5, NR6A1, FTSJ3, ADM, GPR12, TNFRSF21, HSP90AB1, PTGES, RBM43, HBD, HBE1, ENG, ZBTB12, CAPN11, NOC3L, NAIF1, TNFRSF13C, UBD, VIT, APOL1, DNAJB7, EMILIN2, CRISP2, LYVE1, FSCN1, HPSE2, DNTT, LMO1, IL36G, OR51M1, FRY, PIK3AP1, CHUK, FCN2, SLC2A6, CD8A, APOL2, IL1RN, TRIM21, APBB1, HSPA5, FLT1, ENTR1, ENTPD7, HLA-B, OR52E4, SMC1B, IL16, HLA-F, NOD1, NPY, SOS1, ALOX5AP, TSBP1, HMGB1, GPNMB, C1QTNF6, MOG, RND3, NMI, PYY, NLRP10, PLA2G7, NTNG2, HAS2, P4HA3, BAIAP2L1, PKD2L1, EP300, RELT, TTLL11, ENTPD1, PKDREJ, PKN3, NDUFB8, GFI1B, GPSM1, TDRD6, SNX10, TRIM3, P2RY6, RAB6A, CARD9, CTSC, FAM135A, IL36RN, LHX2, CARD11, TNF, OR2AG2, LY75-CD302, OR56A5, LCN2, WDR43, FAH, CEP55, NPVF, C8G, TOR1A, SAMSN1, TRAF2, BECN1, TNFRSF11B, NFAM1, SH3GLB2, TGIF1, PTGDS, TRIM5, PIP5KL1, ACE, MPP3, ARHGAP15, HLA-G, NPTX2, IL2RB, USP12, TRIM26, VAT1, HBB, RALGDS, GSDME, ACTB, RRP12, GPR107, TSPO, EIF3H, SOX10, SSTR3, NLRC4, IL36A, FLT3, TACSTD2, CSF2RB, CD8B, TRA2A, TEAD1, AIF1, PSMB9, NFKBIE, TANK, HLA-DQB1, SORBS1, SLC7A1, PGLYRP2, DAXX, MX1, SLC25A25, NOTCH1, LPIN2, POLR3H, OR2AG1, C1QL1, TAPBP, OR56A4, VEGFA, TPP1, HERC6, OR5P2, EHD3, SLC4A1, TLK2, HLA-E, TYR, TMPRSS6, SMPD1, CERK, RFC3, UBASH3A, MYO1F, IL12RB2, UMODL1, HTR1F, PSD4, C4B, POLDIP3, CCR10, PRRX2, CHST12, TST, APOL4, TRAF1, IL38, USP42, PDGFB, GNA12, RAC1, FCN1, HPX, TAP2, POLR1H, TNIP3, CYP3A5, FAP, GLT6D1, NKX2-3, HNRNPLL, FMNL1, PPY, IFIH1, AIMP2, HBG1, BRI3, CYSRT1, ZMYND19, HSPA13, APOL3, RAMP2, NCF4, EIF2AK2, IL18BP, TRERF1, LTA, GBGT1, DOLK, HLA-A, SFTPB, LST1, TMEM106A, FCHSD2, MMADHC, MDFI, LY75, ZEB2, TNFAIP6, IL23R, GTSE1, AOC2, PPP1R11, TRIM15, LGALS1, KL, PTGS1
